Gene lists read by software from the paper's tables and supplementary files (Rummagene). Names were converted to human gene symbols, whatever the organism studied; row order is not kept.

Genes (6): GAPDH, VEGFA, MMP2, MMP9, BCL2, EGFR
Column: ol-15-05-7037.nxml--Gene
Caption: 10 sec and 61°C for 30 sec. All the primers used are shown in **Table I**  Primer sequences used for reverse transcription-quantitative polymerase chain reactionGAPDHVEGFBaxBcl-2Cyclin D1EGFRKi-67MMP-9MMP-2TIMP-2E-cadherin

Paper: PMC5920351
